Paper: PMC9996303
Gene lists read by software from the paper's tables and supplementary files (Rummagene). Names were converted to human gene symbols, whatever the organism studied; row order is not kept.

Column: ol-25-04-13719.nxml--Unnamed_1
Caption: activated DCs (P=4.2×10−5; Fig. 7I) and follicular helper T (Tfh) cells (P=3.0×10−3; Fig. 7J) (**Table II**)  Correlation analysis between collagen triple helix repeat containing 1 and related gene markers of tumor-infiltrating immune cells in Tumor Immune Estimation ResourceGene markerCD8ACD8BCD3DCD3ECD2CD19CD79ACD86CSF1RCCL2CD68IL10NOS2IRF5PTGS2CD163VSIG4MS4A4ACEACAM8ITGAMCCR7KIR2DL1KIR2DL3KIR2DL4KIR3DL1KIR3DL2KIR3DL3KIR2DS4HLA-DPB1HLA-DQB1HLA-DRAHLA-DPA1BDCA-1 (CD1C)BDCA-4 (NRP1)CD11c (ITGAX)T-bet (TBX21)STAT4STAT1IFN-γ (IFNG)TNF-α (TNF)GATA3STAT6STAT5AIL13BCL6IL21STAT3IL17AFOXP3CCR8STAT5BTGFβ (TGFB1)PD-1 (PDCD1)CTLA4LAG3TIM-3 (HAVCR2)GZMB
Genes (48): BCL6, CCL2, CCR7, CCR8, CD163, CD19, CD2, CD3D, CD3E, CD68, CD79A, CD86, CD8A, CD8B, CEACAM8, CSF1R, CTLA4, FOXP3, GATA3, GZMB, HLA-DPA1, HLA-DPB1, HLA-DQB1, HLA-DRA, IL10, IL13, IL17A, IL21, IRF5, ITGAM, KIR2DL1, KIR2DL3, KIR2DL4, KIR2DS4, KIR3DL1, KIR3DL2, KIR3DL3, LAG3, MS4A4A, NOS2, PTGS2, STAT1, STAT3, STAT4, STAT5A, STAT5B, STAT6, VSIG4
